Paper: PMC3469416
Gene lists read by software from the paper's tables and supplementary files (Rummagene). Names were converted to human gene symbols, whatever the organism studied; row order is not kept.

Column: pgen.1003011.pdf-0-Unnamed_0; pgen.1003011.s010.docx-0-Unnamed_0
Caption: estimated by [105]. Specific regions and details of the used regions are given in **Table S2**  Details of genes and neutral regions analyzed in this study.(DOCX)  Click here for additional data file
Genes (7): ADH1B, ASPM, EDAR, G6PD, LCT, PSCA, TRPV6
